Paper: PMC7235014
Source: Rummagene, which extracts columns of genes from supplementary tables. Genes are given as human symbols even where the study used another organism, and not in the table's order.

Column: 41398_2020_Article_804.nxml--Gene
Caption: suggestive association (p < 10−4) in the five dimensions can be seen in Table **3**  Best gene-based results from SKAT analyses for the different OCD dimensionsAggressiveCPEHIST1H2AHFOXP4CREB5OrderPPP2R2DHoardingSERINC2SETD3Sexual/ReligiousCDC42BPAGPR137BLYZL4ABR
Genes (30): ARMH4 C8orf34 CADM2 CAPRIN2 CD151 CLDN16 COL15A1 CYP39A1 DZIP1L INTS7 IPO8 KCNS3 LOXL2 LRRC4C MGAT5B NCAM2 NTM PACRG PALM2AKAP2 PHRF1 PKNOX2 PPIC PPP2R2C PPP2R2D RBFOX1 RNF220 SLC6A6 SNX24 ZC3H4 ZNF282
